Source: Rummagene, which extracts columns of genes from supplementary tables. Genes are given as human symbols even where the study used another organism, and not in the table's order.

Genes (7): NLRP3 MAPK1 MMP9 TNF MAPK3 HSP90AA1 AKT1
Column: 42003_2021_2084_MOESM3_ESM.xlsx-Fig3-name
Caption: Supplementary Data 1

Paper: PMC8110997
